Paper: PMC10306428
Source: Rummagene, which extracts columns of genes from supplementary tables. Genes are given as human symbols even where the study used another organism, and not in the table's order.

Column: jco-41-3534.pdf-19-Unnamed_4
Genes (18): TET2, BCOR, PTPN11, DNMT3A, SH2B3, ASXL1, PHF6, JAK2, CBL, IDH2, STAG2, EZH2, NF1, MPL, GNB1, SRSF2, PPM1D, NFE2
